Source: Rummagene, which extracts columns of genes from supplementary tables. Genes are given as human symbols even where the study used another organism, and not in the table's order.

Genes (19): CD55 IL1B S100A9 SERPINA1 BIRC3 NCF1 CCL2 CASP1 NFKBIA IRF1 CR1 CEBPD FCGR2B CXCL8 CCL3 CXCR4 ITGAM S100A8 NCF2
Column: supp_gks785_nar-01156-met-n-2012-File011.xlsx-HL60_PHENOTYPES-phenotype_I; supp_gks785_nar-01156-met-n-2012-File011.xlsx-HL60_PHENOTYPES-phenotype_II
Caption: Supplementary Data

Genes (46): PRSS8 BMI1 SDCBP DKK1 PRKCA CDH1 AREG GADD45A TGFBR2 CLDN1 HSPB1 TFF3 TRAP1 HIF1A CD44 SNAI2 NT5E DUSP1 FN1 XBP1 EGR1 ID2 BID ID1 ACKR3 CDK2 ANXA2 CLDN3 MYC ECT2 MSX1 KLF5 THBS1 ACTR2 CTSD ADAM9 FGFR2 TIMP1 TFF1 IGFBP5 CCN2 DLX2 CITED2 CSF1 ESR1 FOXA1
Column: supp_gks785_nar-01156-met-n-2012-File011.xlsx-EMT_PHENOTYPES-phenotype_I; supp_gks785_nar-01156-met-n-2012-File011.xlsx-EMT_PHENOTYPES-phenotype_II; supp_gks785_nar-01156-met-n-2012-File014.xls-TABLE_EMT-Unnamed_1
Caption: Supplementary Data

Genes (66): SYK CDK1 CD83 LCN2 CAV1 PCNA F10 DNM1 APOD HIF1A UBE2C PRDX3 EPHX1 PCK2 VWF NME1 MXD4 SOCS2 SNAP25 MAD2L1 TH GFAP HMGA1 KRT10 EPOR CRYAB E2F1 COL1A2 CXCL10 HDAC2 IRS1 ACTB PEA15 NSF ODC1 THBS1 HFE SERPINB2 APP LTBP1 SOD1 ITGAX CA12 SOCS3 STMN1 HSP90AB1 COL18A1 CHST1 HMGB1 COL11A2 MMP2 LIMK1 GATA3 XRCC5 SOCS1 C5 SERPINE1 MMP17 KCNB1 NPM1 VIM MYC STAT1 IRF7 CAV2 MX1
Column: supp_gks785_nar-01156-met-n-2012-File011.xlsx-MPC_PHENOTYPES-phenotype_I; supp_gks785_nar-01156-met-n-2012-File011.xlsx-MPC_PHENOTYPES-phenotype_II; supp_gks785_nar-01156-met-n-2012-File014.xls-TABLE_MPC-Unnamed_1
Caption: Supplementary Data

Genes (18): NFKBIA SERPINA1 CCL3 NCF2 CXCR4 IRF1 FCGR2B CASP1 ITGAM NCF1 CR1 CCL2 CEBPD S100A8 CXCL8 CD55 IL1B S100A9
Column: supp_gks785_nar-01156-met-n-2012-File014.xls-TABLE_HL60-Unnamed_1
Caption: Supplementary Data

Genes (24): CR1 CASP1 NCF2 FCGR2B CDKN1A PLK1 SERPINA1 CXCR4 NFKBIA NCF1 CXCL8 CCL3 CD55 S100A9 IRF1 CCL2 CCNE1 ORM1 ITGAM IL1B S100A8 CEBPD TRH CAST
Column: supp_gks785_nar-01156-met-n-2012-File014.xls-TABLE_HL60_Expanded-Unnamed_1
Caption: Supplementary Data

Genes (51): CLDN3 CLDN1 CITED2 ID1 TP53 MYC DKK1 ADAM9 FGFR2 ID2 TGFB1 GADD45A CDH1 ACTR2 TRAP1 KLF5 PRSS8 ECT2 AREG BMI1 CTSD DUSP1 SDCBP EP300 MSX1 SNAI2 FOXA1 PRKCA CTNNB1 DLX2 HSPB1 TGFBR2 BID NT5E ESR1 CD44 CSF1 TFF1 HIF1A THBS1 TIMP1 XBP1 TFF3 CCN2 ANXA2 CDK2 ACKR3 EGR1 IGFBP5 FN1 BMP4
Column: supp_gks785_nar-01156-met-n-2012-File014.xls-TABLE_EMT_Expanded-Unnamed_0
Caption: Supplementary Data

Genes (72): MAD2L1 CA12 ACTB CD83 SOCS2 GFAP TP53 LIMK1 EPOR PRDX3 MXD4 C5 SOD1 BCL2 HSP90AB1 TGFB1 HMGA1 COL18A1 MYC MX1 TH VWF PCNA PCK2 CXCL10 SYK JUN IRS1 SNAP25 IRF7 THBS1 CAV2 SERPINB2 UBE2C STAT1 SOCS3 E2F1 PEA15 VIM HDAC2 NSF HMGB1 COL11A2 MMP2 NPM1 APP CDK1 KRT10 F10 IL6 HFE SOCS1 EPHX1 CTNNB1 KCNB1 ITGAX CHST1 CRYAB NME1 COL1A2 LTBP1 APOD DNM1 STMN1 HIF1A SERPINE1 MMP17 XRCC5 ODC1 GATA3 CAV1 LCN2
Column: supp_gks785_nar-01156-met-n-2012-File014.xls-TABLE_MPC_EXPANDED-Unnamed_0
Caption: Supplementary Data

Genes (116): CASP8 MCM3 NINJ1 PSMC3 CXCR4 IRF1 CR2 STX3 BUB1B CYBB SYNCRIP BNIP3L IL10RA SNRPF CASP1 MYC MCM4 CCNB1 IL1B CASP3 ITGAM ODC1 HBP1 MAD2L1 CD55 BCL2A1 HSPA6 S100A9 POLE2 CCNA2 TRAP1 ID2 BCL6 HSPE1 RFC3 HSPA9 ADORA2A CCNE2 TLR2 DUSP6 RNF13 CDC25A TLR1 ID1 BIRC2 PTEN CDKN1A SNN BAG2 RIPOR2 ITGAX NCF1 TGFBR2 MCM2 CCNA1 POLD2 SNRPD1 MRPL3 MAD1L1 ZFP36L1 UMPS NOP56 ICAM3 POLR1C SYCP2 CAST PSMA3 PINK1 CXCL8 BACH1 CR1 ZBTB18 NFKBIA CEBPD CDKN2D FCGR2B AQP9 CCNB2 BTG2 CCL2 CCL3 CEBPE FCGR2A CDC20 HSPB1 MCM6 BHLHE40 CDC45 SNAP23 CDKN1B VNN2 ZNF266 MCM7 JUNB SERPINA1 VAMP3 SMARCB1 RFC4 NCF2 S100A12 TYROBP RAB4B IRF7 IRF8 STK17B MCM5 RCBTB2 S100A8 HSPBP1 BTG1 UBE2S VAMP5 BIRC3 PLK1 CDC6 RFC5
Column: supp_gks785_nar-01156-met-n-2012-File013.xlsx-HL60_DEGs_MOLLINEDO_et_al-ADAM8
Caption: Supplementary Data

Genes (111): ENSA NUDCD1 DHFR SNRPD1 PLK1 TP53I11 WDR4 CDCA5 CENPB ATOH8 ZNRF1 CCT7 DLST SHLD2 CCNE1 BRCA1 CFAP97 NKX3-1 RPP30 SGO2 PA2G4 SLC16A5 CDC7 VNN2 PPP1R18 ORC6 EIF5B TRH SEMA4C DTYMK MTFR2 ORM1 ZNF227 ASB2 NUDT21 RERE GRB10 DRC9 CCND2 HBS1L SLC67A1 RAB31 SORT1 CXCR2 SLC16A9 WRN BORCS5 ITGB1BP1 IMMP2L GSE1 NSD2 ITM2C PXMP2 COPS8 PDCD7 MED1 PEX26 ITM2A FUNDC2 ZNF385D NR2F2 ZFP90 ACTR2 CEBPG SYNGR1 SMC6 MAK16 LDHA GIT2 SNRPF RAB3D TFAP2C LANCL1 DUSP22 EBNA1BP2 NUDT14 RRM2 LTA4H MKRN1 DST TTK SACS CHCHD4 CD6 SHMT2 SLC40A1 CYSTM1 KIF20A CKS1B DPH2 DNAJC12 IARS1 CEP41 ATAD2 ALS2 NLRX1 NEIL3 KCNJ10 FANCA DENND4A PDAP1 HAUS6 PCLAF EMP2 RP9 YWHAQ POC1A FBXO25 FABP5 MIA2 LILRB3
Column: supp_gks785_nar-01156-met-n-2012-File013.xlsx-HL60_DEGs_HUANG_et_al-A_24_P126851
Caption: Supplementary Data

Genes (365): EPB41L5 LMTK3 DHX16 BASP1 PIMREG AKAP11 EGR1 ESRP1 KCNH2 BMP7 TMEM59 RAB26 PRLHR GRK6 CS PIERCE1 MB KRT80 RASGRP1 FHL2 SLX1A AIF1L KRT12 UBLCP1 FSIP2 HIF1A RAPGEF2 HECW2 MBNL2 NEK7 IFI27 CDC50B CLDN1 NEK1 TIMP1 SERPINA3 LOXL2 DSE DNAJC19 H4C5 P3H1 CIBAR1 RBM47 ARFGEF3 KCNT2 FBXO27 RGS2 DCPH1 AKR1A1 PLOD2 PODXL ABHD11 PKMYT1 LBR NR4A3 RBMS1 SNAP25 DDAH2 ID2 SSBP4 KRT86 SAPCD2 CREM ASS1 HSPB8 PLOD3 DLX2 FADS2 SASH1 CDK2 GRAMD2B SNAI2 CDH1 CAV2 STMN3 IL6ST COL5A1 SLC16A1 DNAJA2 CRKL COX5A NUP210 KLF10 CPEB4 SLC25A10 HMMR TSPAN15 PSMD6 WDR54 SAT1 NPDC1 STAP2 PLS3 SH3YL1 MYC IFI44 PKP2 TFF3 TMEM38B ITGB6 SLC27A5 COTL1 CORO1A USP9X ONECUT2 ASPM RDX PSIP1 UPF2 PARD6A PLEKHF2 PTGES2 KREMEN2 SNRPA DDX10 LPIN1 CCN2 CDT1 TSC22D1 RHPN2 CLDN4 STAU2 TMEM123 ANXA9 UBE2Q1 ECHDC1 TGIF2 MRPL11 ATRX ABLIM1 MGST3 PSME1 ACOT7 RETNLB NADSYN1 ELOC GPR160 CLCF1 L3HYPDH EPCAM JKAMP NMU ELF3 NUDT9 PBLD CKB PPP1R16A FOXA1 WEE1 GADD45A TGFBR2 FKBP10 SYNGR2 RABL6 ICA1 IDH2 PGM2L1 CCDC106 RAB6A S100A6 ANTKMT RASEF CD59 MACROD1 INTS6 NINJ1 ACKR3 PON2 VSNL1 TALDO1 PIH1D1 NT5E CEP350 FCHO1 DTYMK BOD1L1 KRT18 CGN CDKN3 SQOR CTSD MTMR4 AGPAT3 POMGNT2 CD44 ATP9A AHCY DYNC1LI2 DNPEP CTHRC1 GUSB THBD BSPRY S100A14 VGF ERBIN CSF1 CPE HCAR3 ANKRD9 TTBK2 ID3 ESR1 FN1 TXNL4A SNAPIN COL8A1 COMMD7 IGFBP5 NUF2 IRF2BPL SLC22A4 CLDN3 PAPSS2 TXNIP GEM FAM117B MREG DBP NBEAL1 TST NET1 LGALS3BP EXOC6 PKIB GULP1 MRPL57 REPIN1 BIK TJP3 TUSC2 FAT4 CHCHD6 BMI1 MAL2 PPP1R2 PRSS23 BCKDK CCDC88C DHCR7 DENND2D RNPEPL1 CAPN10 NIPSNAP1 KRT7 MITF MARK3 PRSS8 PRKAG1 RNF6 ACTR2 ULK3 MYO6 MSX1 SLC31A1 CXXC5 CSTA TEAD1 ZNF280D IL33 PDXK CCDC85A BCR RHOBTB3 TBC1D16 TPD52L1 B2M BTN2A1 H1-10 PPP1R15B USH2A EFHB SDCBP ROCK2 ZDHHC12 XBP1 NRIP1 MESP1 MGMT MPST THEM6 CALU SLC27A1 PPM1H SBDS TOM1L1 LUZP1 MRPL16 TRAP1 MID1IP1 TMEM185A CHURC1 RHPN1 ADAM9 CLDN7 THBS1 DUSP1 TOP2A MED6 ERBB3 CBR3 S100P HERC4 SLC39A1 RAP1B RGS20 CD2 CD9 KRT71 IMPA1 ASAP1 UPP1 PTP4A1 GFOD2 CRIM1 H2AX FBP1 TFF1 TRIB3 TRUB2 STARD10 LHFPL2 PRR15L RPL29 BMERB1 AREG KLF5 FGFR2 HSPB1 EIF4G2 EFHD1 DLGAP5 ANXA2 ACSL3 KLC2 ANKRD50 ZHX1 ZFP36L2 OIP5 OBSL1 ATP2C1 BCKDHA ARID5B ABCA3 GLRX IMPA2 GINS2 HS6ST2 TENT5A ZBTB38 ELMO3 GFI1 CYB5A NUDT1 ID1 PRKCA PHLDB2 SUCO DBNDD2 TMEM263 CITED2 LYPD3 ECT2 DECR1 DKK1
Column: supp_gks785_nar-01156-met-n-2012-File013.xlsx-EMT_DEGs-BID
Caption: Supplementary Data

Genes (457): TFPI2 ISCU TH CTSA ATP5MC1 HADHA TRPV6 COL18A1 UBE2S CHST1 PCNA SCNN1A EPHX1 DUSP8 KDELR1 MNAT1 SF3A1 SSR1 SERPINA5 HSP90AB1 GLIPR1 BASP1 CTSK ZER1 AGPAT1 EDNRB FKBP1A SEPTIN4 MAD2L1 CRABP1 CYP27A1 SEPTIN7 ANXA5 DENND2B MYBPH EPHB6 PFKP GATA3 VDAC1 ADH4 IFITM1 RGPD8 LDB2 THBS1 ERF TLE3 RBMS1 CCIN RALY ADORA2B TIMM17A HNMT IRF7 CELA1 CDK18 DNM2 AKAP12 EPS15 SOCS1 ATP2A2 SRSF7 ARSA TNFRSF25 PLCB2 PLAT P4HA1 BCAP31 ENO2 EHMT2 S100A10 C5 H4C3 SMARCD2 GYPB TPD52L2 MMP2 SKP1 MFGE8 RRAS2 MARCO CHERP NCOR2 MAPKAPK2 C1R ITGAL SLC25A5 CDC123 NR3C2 TNFRSF8 UBE2C H2AC6 ADM STAT1 MAN2C1 APOC2 GABRB1 CPA1 AGA GJA1 STMN1 LCAT F10 GGT1 AMT PATJ SLC25A1 ADAM12 BRF1 CLTCL1 HIF1A HSPB2 BNIP3 ZNF143 HPRT1 SERPING1 PROZ NAA80 HNRNPA1 TIMM23 CAPN2 GAS6 GAK DLC1 NID2 ECH1 GLO1 SMN1 KPNB1 STAR SCAMP3 CLNS1A GFAP FXYD1 DKC1 TYROBP ASGR2 DDOST ELOC IL33R XRCC5 MFNG CAV1 TAPBP SULT1A3 HPD TCERG1 GCSH SLC35A2 PDGFRA SLC4A1 FUBP1 PEA15 LTBP1 SERPINE1 BTG1 RHOD SRPRA PSMD2 HDAC2 PGA5 PHF1 CRYZ RTN1 KLF6 NOVA2 ACADS PPIF FGF7 NPM1 GTF2H3 CCL13 ADH1B CHD3 SCARB1 SLC67A1 ALPI DYRK2 COL1A2 GPAA1 MYC CXCL10 COMP MAN2A1 ADAM9 SET ZP3 ATP5PB SLC5A3 PRSS8 LIMK1 ITPK1 FASN TPI1 ARPC3 ARF4 FMO3 FBLN1 VWF TM4SF5 SOX12 CALM2 EVPL ACTR1A CNTN2 CYC1 NRGN CDC42EP1 PARD6A MMP17 MDH1 APOD ID3 DAP3 ZNF133 SRP54 VIM PSMC2 RPS28 MT1E TRIM32 MVD LDHA HCRTR1 KPNA3 TAF15 EPHB2 FMOD AMY2A CLDN5 RPS29 SH3BP2 ARHGEF16 ISLR PPIL2 ITGA3 TAF4 HMGA1 GTPBP6 EXT1 STOM GRSF1 PAICS SAT1 TFPI APP GRN KARS1 ARHGDIB CAV2 VAV2 KHSRP BET1 PDE1A CA12 TRDMT1 AOC3 TM4SF1 KDELR2 DNAJC4 HABP2 SOX4 TM9SF2 CKS2 RAC2 ASGR1 DNM1 HBZ UFD1 ACTN3 PGK1 GAA COL14A1 SLC35B1 CCT3 ATP1A1 LPAR2 LCN2 KCNAB2 RTCA ZNF177 COL7A1 SH3GL1 NOP56 BTG2 BRINP1 HOXB6 SLC19A1 LAD1 THPO COX7A2L IL11RA DLST TSPAN6 HEXA PSMC1 COPB1 SRSF9 CASP4 GMFB PTP4A1 EMX1 KRT10 TNFRSF11B MAN2A2 IFI30 GALT SRSF1 PXN SPARC CLPS SYNGR1 AMFR AKR1C1 SEPTIN5 SLC7A2 PRDX3 SERPINB9 CYP2C9 PFN2 CPNE1 COMT MX1 SNRPE DTYMK ARPC5 ESS2 TCOF1 BCR SORBS3 SOD1 H1-0 RRM2 SPRR1B NDUFS4 ITGAX RFXAP CCL19 DYNLL1 NME1 POU2F1 ZNF711 GTF2F2 DUSP6 GAPDH ZMYND8 BTF3 HMGN2 CD80 POLR1C GPR39 EPOR PAH IMPA2 TNFSF12 H1-2 PLTP PPP1R1A GNLY SRSF3 CCT6A RARRES2 UBE2V2 ING1 SPN GPR37 COL16A1 TXNDC9 ATXN3 REEP5 SYNCRIP PTH1R EBP PPY CDK13 SOCS2 USP14 SHOX2 PWP2 NNMT ACLY KCNQ1 UGCG NMT1 DTNB YWHAE LOXL2 SNRPD1 PER1 KCNB1 SMPD1 SERPINB2 COPB2 CRYAB ABCE1 AK2 HMGB1 HFE IMPDH1 SYT5 MXD4 DDX17 AKT2 KPNA2 POLR2B CCL25 SYK HNRNPAB NSF SOCS3 CTSH CD83 MAPRE3 CLEC3B DAD1 CAPN1 NR1H2 E2F1 NPFF CANX CACNB3 TSC22D3 MAPK7 COL5A2 PLP2 ARL1 AKR1C3 ERCC2 SMARCC1 POLD1 ODC1 SORD GNAT1 CDK10 RRM1 ARPC2 MAP2K5 SNAP25 JUND INPP1 ACTB NECTIN1 PSMD8 KLF1 CYP1B1 MMP19 SLC16A2 MB GATA1 MYLK PLOD2 PCK2 TBXA2R VCAM1 SRSF2 SUMO1 HMGN3 IRS1
Column: supp_gks785_nar-01156-met-n-2012-File013.xlsx-MPC_DEGs-AANAT
Caption: Supplementary Data

Genes (98): DKK1 LEF1 RBFOX2 DYNLT4 NOTCH1 DEDD2 SMAD4 EPB41L5 WNT5A BMP5 CHRDL2 HOXD4 CTNNB1 BMPR1A TGFB3 ADAM15 EOMES NFATC2 ODAD4 ELAVL2 PPP3CA SALL1 NFATC1 BMP2 FOXF2 SMAD3 ACVR2B ENG DAB2 DLX5 SIX2 SNAI1 S100A4 KLKB1 NOG LRP6 SOX9 CABP2 IHH MYH9 TGFBR2 CREBBP PPFIBP1 CITED1 MDM2 ACVR2A PAX9 TGFB1 AMELY CABP5 SDC2 TLE5 BMP4 TGFBR3 QRICH2 WNT2 HOXC13 EFNA1 CABP1 SOSTDC1 TLE1 MSX2 BTC SFRP2 PPIA HIF1A PAX2 MSX1 NOTCH4 PAX3 SFRP1 WNT4 SHH HNRNPAB TP53 FZD6 NODAL HDAC1 RELN HGF HOXA13 BMPR2 BCL2 WNT16 BMP7 SMAD2 BMPR1B TGFB2 INHBA FZD7 EP300 TRIM28 GDF7 ACVR1 PPP3R1 ESR1 CTDSP2 GSK3B
Column: supp_gks785_nar-01156-met-n-2012-File013.xlsx-BIOGRAPH_EMT_LIST_OF_CANDIDATES-AMELX
Caption: Supplementary Data

Genes (98): FGF9 WNT11 UBC SHH RUNX1 CEBPA SRC JUN WNT4 TP63 SMAD3 ZIC1 SPEN IGFBP5 SOX2 BMP4 HOXC8 JUNB UTF1 SMAD4 SFRP5 EP300 GABBR2 LEF1 GLI2 TP53 DLX3 RSPO2 SOX8 CTNNB1 ALX4 PTCH1 GLI1 SOX10 NF1 SMAD2 IGFBP3 GSK3B NOTCH1 MEF2D MAPK8 NCOA2 IGF1 SNAI1 ZIC2 WWTR1 SP1 FGFR2 HHEX BMP7 FGF10 SFRP2 GPNMB NKX2-1 LRP6 IGF2 SNAI2 TLE1 HDAC2 COL1A1 SMO BMP2 SP7 STATH IHH BMP5 AMELY CYP24A1 RUNX2 HDAC1 PTCH2 TGFB1 GRB2 GLI3 DLX2 NR5A1 MAGED1 BCL2 GABBR1 NOG WNT5A PAX3 POU5F1 AMELX MSX2 MAPK1 MSX1 DLX5 HOXC11 IGFALS FGFR1 WWOX OSR2 BGLAP SFRP4 SFRP1 ESR1 ALPL
Column: supp_gks785_nar-01156-met-n-2012-File013.xlsx-BIOGRAPH_MPC_LIST_OF_CANDIDATES-FIGNL1
Caption: Supplementary Data

Paper: PMC3592407
